Paper: PMC11252280
Gene lists read by software from the paper's tables and supplementary files (Rummagene). Names were converted to human gene symbols, whatever the organism studied; row order is not kept.

Column: 41525_2024_420_MOESM1_ESM.pdf-201-Gene_name
Genes (8): BCL2, BTLA, GPD2, JAK3, NDUFS8, PIK3CD, SYK, VDR

Column: 41525_2024_420_MOESM2_ESM.xlsx-Infl-DMPs-Unnamed_2
Genes (188): ABR, ACBD3, ACSF3, ACTMAP, ADAR, ALOX5AP, ANKRD11, ARID3A, ASPH, ATP10A, AZU1, B2M, B4GALT2, BACH2, BST2, CAST, CBFA2T3, CCDC9B, CD63, CELF2, CHD5, CMPK2, CPA1, CSGALNACT1, CTNNBL1, CUX1, CWF19L1, CXXC5, CYFIP1, DAGLB, DDX60, DENND2B, DIP2C, DLGAP1, DNM3, DOP1B, DPYS, DTNB, ECE1, ECI1, EGR3, EIF4G1, ELMO1, EPS15L1, EPSTI1, FCGR3B, FGF11, FGR, FKBP5, FKBP9, FUT4, FXYD1, FZR1, GGT1, GMDS, GRK2, H6PD, HDLBP, HELZ, HELZ2, HERC5, HLA-B, HLA-DMB, HLX, HSD17B12, IFFO2, IFI44, IFI44L, IFIH1, IFIT1, IFIT2, IFIT3, IFITM1, INA, INPP5B, IQCE, IRAK2, IRF7, IRF9, ISG15, ITGA5, ITGAE, KAT8, KAZALD1, KIAA0930, KLHL22, KSR1, LGALS12, LGALS3BP, LGALS9, LPCAT1, LRBA, LY6E, MAD1L1, MAFG, MCF2L2, MED29, MGRN1, MSRB1, MVB12B, MX1, NACC2, NAPA, NCOR2, NDUFS8, NKIRAS2, NLRC4, NLRC5, NMNAT2, NRXN3, NTMT1, NYNRIN, OAS1, OAS2, OASL, P2RX1, PACSIN2, PARP11, PARP12, PARP14, PARP9, PCNT, PDE7A, PGS1, PLAAT2, PLSCR1, PNPLA2, PRDX5, PRTN3, PSD4, PSMB8, RAB2A, RABGAP1L, RABL6, RADIL, RASA3, RBL1, RIN2, RSAD2, RUBCNL, RUSC2, SBNO2, SCARF1, SEMA4B, SEMA6B, SETD1A, SH3GL1, SHROOM3, SLAMF8, SLC11A1, SLC17A9, SLC24A3, SLC38A10, SLC45A4, SLFN13, SLX4, SOCS3, SP100, SPI1, SRGAP3, SSBP3, STIMATE-MUSTN1, SYNGAP1, TAP1, TBC1D16, TBC1D22A, TCF12, TLR6, TMEM242, TMEM79, TNN, TPP1, TRAK1, TRPM2, TSPOAP1, UBASH3B, USP18, VAC14, VDR, VPS53, VRK2, WDFY1, ZBTB16, ZMIZ1, ZNF517, ZNHIT1, ZNRF1, ZRANB1

Column: 41525_2024_420_MOESM2_ESM.xlsx-IFN-DMPs-Unnamed_2
Genes (305): ACACA, ADAM22, ADAMTS4, ADAR, AGRN, AMIGO3, ANKRD45, AQR, ARHGAP9, ARID5B, ARMC2, ARNT, ASPH, ATF3, ATG4D, ATP10A, ATP2B1, ATP6V0D1, B2M, BAAT, BBS9, BCAR3, BCL2, BCL2L14, BCL7A, BCLAF1, BID, BLTP2, BMPR1A, BRWD1, BST2, BTBD7, BTLA, C1orf21, C6orf136, CALHM1, CCDC167, CCDC34, CCDC80, CD8A, CDC42BPB, CDYL, CELF2, CETP, CHST11, CHST12, CIMAP1B, CIRBP, CLCN1, CLEC16A, CLIP4, CLU, CMPK2, CNNM1, COPA, CYRIA, CYSTM1, DCAF8, DCTN2, DDX6, DDX60, DDX60L, DHRS7, DHX58, DNAJB13, DNASE1L3, DPEP2, DPYS, DST, DTHD1, EHD1, EIF2AK2, ELF1, ELK3, ENOX1, EPC2, EPSTI1, ESYT1, ETV5, FAM13B, FAM53B, FBXO42, FCHSD2, FEM1B, FGR, FHOD3, FKBP5, FNBP1, FOCAD, FSTL4, GAB2, GCNT2, GGT1, GNS, GPC5, GPD2, GPR176, GPR183, GPR31, GRB10, GTF2E2, GTPBP1, GTPBP2, GYPC, H2BC13, HECA, HELZ2, HERC5, HERC6, HK2, HLA-A, HLA-B, HLA-C, HLA-E, HLA-F, HMGN1, HNRNPUL1, IFI16, IFI27, IFI35, IFI44, IFI44L, IFIH1, IFIT1, IFIT2, IFIT3, IFIT5, IFITM1, IFT74, IL5RA, INPP5D, INSR, IRF7, IRF9, ISG15, ITGA2, ITGAX, ITIH1, JAK3, JTB, KIAA1549, KIF5B, KLF12, KLHDC7B, KRR1, KSR1, LAMB1, LAP3, LAPTM4A, LDLRAD4, LETM1, LGALS3BP, LGALS9, LGR5, LMO4, LMOD1, LRMDA, LRRC39, LY6E, MACC1, MAEA, MAML2, MAPKAPK3, MBNL1, MBNL2, MECOM, MED12L, MEF2C, MEF2D, MICAL2, MLANA, MORC2, MOSMO, MPHOSPH9, MPRIP, MSI2, MX1, MYO1E, MYO5C, NACC2, NAV2, NCOA7, NEK9, NHSL1, NLRC5, NME9, NMI, NR1H3, NRDE2, NRXN3, OAS1, OAS2, OAS3, OASL, OSBPL10, PACSIN2, PARP10, PARP11, PARP12, PARP14, PARP9, PATZ1, PBRM1, PDE7A, PEAK1, PFKFB4, PHRF1, PI4KB, PIEZO1, PIK3CD, PIM1, PIP5K1C, PJA2, PLA2G4E, PLCXD2, PLSCR1, PLXNC1, POLR2E, POLR3GL, PREX1, PRPF39, PRRT2, PSMB8, PSMB9, PTPA, QPCT, QTMAN, RABGAP1L, RAPGEF1, REC8, RFFL, RHOBTB2, RIGI, RNF121, RNF213, RP1L1, RPRD1B, RSAD2, RUNX1, SCARB1, SCN8A, SFXN2, SHFL, SHPRH, SLC24A3, SLC25A34, SLC40A1, SLFN12L, SOCS3, SOX6, SP100, SP110, SP2, SPATS2L, SPG11, SS18, STAT1, STAT4, STIM2, STX6, SYK, SYNE1, SYTL1, TAOK3, TAP1, TAP2, TASP1, TBC1D2B, TMEM123, TMEM91, TNFSF10, TNK2, TNRC6B, TOLLIP, TOP6BL, TRAF1, TRAF2, TRIM14, TRIM21, TRIM22, TRIM25, TRIM34, TRIM6-TRIM34, TRIM69, TRIM71, TRIM8, TSHR, TSNARE1, TXK, TYMP, UBAC2, UGP2, USP18, USP7, UTRN, VRK2, XAF1, XRCC3, ZBTB20, ZCCHC2, ZDHHC17, ZDHHC8, ZNF718, ZNF83, ZNRF2

Column: 41525_2024_420_MOESM2_ESM.xlsx-Lymp-DMPs-Unnamed_2
Genes (24): B2M, CMPK2, DDX60, F13A1, HELZ2, HLA-B, IFI44, IFI44L, IFIH1, IFIT1, IFITM1, IRF7, IRF9, LY6E, MB21D2, MX1, NLRC5, PARP11, PARP9, PLSCR1, RABGAP1L, RSAD2, TGFB1, USP18

Column: 41525_2024_420_MOESM2_ESM.xlsx-Group-dep_DMPs-Unnamed_2
Genes (200): ABR, ACACA, ACBD3, ADAM22, ADAR, AGRN, ALOX5AP, ANKRD11, AQR, ARID3A, ARID5B, ARNT, ATF3, ATG4D, ATP10A, AZU1, B2M, BBS9, BCL2L14, BCL7A, BCLAF1, BMPR1A, BRWD1, BTBD7, C1orf21, C6orf136, CALHM1, CAST, CCDC167, CCDC34, CCDC80, CDYL, CELF2, CETP, CHST12, CIMAP1B, CLEC16A, CLIP4, CLU, COPA, CYFIP1, CYRIA, DDX6, DHX58, DIP2C, DLGAP1, DNASE1L3, DOP1B, DPEP2, DPYS, DST, DTHD1, DTNB, ECE1, ECI1, EGR3, EHD1, EIF2AK2, ENOX1, EPSTI1, ETV5, FHOD3, FKBP9, FOCAD, FUT4, FXYD1, GAB2, GGT1, GPC5, GPD2, GPR176, GRK2, GTPBP1, H6PD, HDLBP, HECA, HELZ2, HERC5, HLA-A, HLA-B, HLA-C, HLA-E, IFFO2, IFI16, IFI27, IFI35, IFIT5, IFITM1, INA, INPP5B, INPP5D, IRAK2, IRF7, ITGA2, ITGA5, ITGAX, ITIH1, KAZALD1, KLF12, KLHDC7B, KSR1, LAMB1, LGALS12, LMO4, LRRC39, MAFG, MAML2, MB21D2, MECOM, MED12L, MED29, MEF2C, MEF2D, MICAL2, MPRIP, MX1, MYO1E, MYO5C, NACC2, NEK9, NHSL1, NLRC4, NMI, NMNAT2, NTMT1, OAS1, OAS2, OAS3, PARP14, PATZ1, PHRF1, PI4KB, PIEZO1, PJA2, PLAAT2, PLSCR1, PRPF39, PRRT2, PSMB8, PSMB9, QPCT, QTMAN, RABGAP1L, REC8, RIN2, RNF121, RNF213, RP1L1, RUBCNL, SBNO2, SCARB1, SCARF1, SCN8A, SEMA6B, SH3GL1, SLC25A34, SLC38A10, SLFN12L, SOX6, SP2, SPATS2L, SPI1, STAT4, STIM2, SYNE1, SYNGAP1, TAP1, TAP2, TASP1, TBC1D16, TBC1D2B, TMEM123, TMEM79, TMEM91, TNK2, TNRC6B, TOP6BL, TRAF1, TRAF2, TRIM22, TRIM69, TRPM2, TSHR, TSNARE1, TYMP, UBASH3B, USP18, USP7, VDR, WDFY1, XAF1, XRCC3, ZDHHC17, ZDHHC8, ZNF517, ZNF718, ZNF83, ZNHIT1, ZNRF1, ZRANB1

Column: 41525_2024_420_MOESM2_ESM.xlsx-Cell-type_DMPs-Unnamed_2
Genes (55): ACSL1, ACTN1, ARRDC1, ASAP1, AZU1, CAPN2, CBS, CXXC5, DAP, ECE1, EIF4G1, F2RL1, FAM20A, FCGRT, FUT4, GMEB2, GNAI2, GP9, KDM4B, KIAA0513, LDLRAD4, LRIG1, MAPKAPK2, MARCHF8, METTL22, MGRN1, MNT, NCOR2, OSBPL5, PALM2AKAP2, PATZ1, PDCD1, PDE4DIP, PRKCQ, RALGPS1, RAPGEF3, RBM47, RNF144A, RXRA, SERPINA1, SIGLEC15, SLBP, SLC16A8, SLC67A1, SPI1, ST3GAL1, STING1, SYNGAP1, SYNJ2, TCEANC2, TFDP1, TTC7A, ZFPM1, ZNF710, ZNF74

Column: 41525_2024_420_MOESM2_ESM.xlsx-SSA-DMPs-Unnamed_2
Genes (170): ABCA1, ADAR, AGRN, APLP2, ARHGAP9, ARMC2, ASPH, ATF3, ATP10A, ATP9B, B2M, BCAR3, BCLAF1, BID, BIN2, BMPR1A, BST2, CALHM1, CBLB, CCDC167, CDC42BPB, CELF2, CETP, CHST11, CHSY1, CIMAP1B, CMPK2, COPA, CYSTM1, DDX60, DDX60L, DHX58, DNAJB13, EIF2AK2, ELF1, EPSTI1, ETS1, FAM13B, FKBP5, FSTL4, GGT1, GPR183, GRK2, GTPBP1, GYPC, HELZ2, HERC5, HERC6, HK2, HLA-A, HLA-B, HLA-E, HLA-F, HOXB4, HPS4, HSD17B6, IFI44, IFI44L, IFIH1, IFIT1, IFIT2, IFIT3, IFIT5, IFITM1, IFT74, IL16, INPP5D, INSC, IRF7, IRF9, ISG15, ITGA2, JAK3, KLF12, KLHDC7B, KRR1, LAP3, LETM1, LGALS3BP, LGALS9, LGR5, LMOD1, LY6E, MANBA, MAPKAPK3, MED12L, MLANA, MORC2, MPHOSPH9, MSI2, MX1, NAPA, NAV2, NLRC5, NME9, NR1H3, NRXN3, OAS1, OAS2, OAS3, OASL, PARP10, PARP11, PARP12, PARP14, PARP9, PDE7A, PEAK1, PFKFB4, PIEZO1, PLEKHN1, PLSCR1, PLXNC1, PREX1, PSMB8, RABGAP1L, RAPGEF1, RBM34, RIGI, RNF121, RNF213, RSAD2, RTN3, RYBP, SFXN2, SHC3, SHPRH, SLC24A3, SLC25A34, SOCS3, SOX6, SP100, SP110, SS18, STAT1, STAT6, TAP1, TAP2, TASP1, TBC1D1, TGFB1, TM4SF5, TNFSF10, TNK2, TNRC6B, TRAF1, TRAF2, TRIM14, TRIM22, TRIM25, TRIM34, TRIM6-TRIM34, TRIM69, TRIM71, TSNARE1, TXK, TYMP, UBAC2, USP18, USP7, VRK2, WDR25, XAF1, XYLT1, YPEL3, ZBTB16, ZBTB20, ZCCHC2, ZNF382, ZNRF2

Column: 41525_2024_420_MOESM2_ESM.xlsx-CHR-DMPs-Unnamed_2
Genes (95): ADAM22, ADAR, AGRN, AMIGO3, ARMC2, ASPH, ATF3, ATP10A, ATP2B1, B2M, BID, BST2, CALHM1, CAST, CELF2, CETP, CMPK2, CYRIA, DDX60, DDX60L, DHX58, DPEP2, DST, EPC2, EPSTI1, FKBP5, FSTL4, GGT1, GPR183, GYPC, HELZ2, HERC5, HLA-B, HLA-F, IFI44, IFI44L, IFIH1, IFIT1, IFIT2, IFIT3, IFITM1, INPP5D, IRF7, IRF9, ISG15, JTB, KLF12, LAP3, LGALS3BP, LGALS9, LMOD1, LY6E, MAP4K5, MBNL2, MORC2, MPHOSPH9, MX1, NAB1, NHSL1, NLRC5, OAS1, OAS2, OAS3, OASL, PARP10, PARP11, PARP12, PARP14, PARP9, PDE7A, PFKFB4, PLSCR1, PSMB8, PSMD1, RABGAP1L, RAP1A, RSAD2, SOCS3, SP100, STAT1, STAT6, SYK, TAP1, TBC1D1, TNFSF10, TRAF1, TRIM14, TRIM21, TRIM22, TRIM34, TYMP, USP18, UTRN, VRK2, ZCCHC2

Column: 41525_2024_420_MOESM2_ESM.xlsx-DNA-DMPs-Unnamed_2
Genes (100): ADAR, AGRN, ASPH, ATP10A, B2M, BID, BST2, BTLA, CCL16, CELF2, CMPK2, COQ8A, CYSTM1, DCAF8, DDX60, DDX60L, EIF2AK2, ELF1, EPC2, EPSTI1, FBXO42, FKBP5, GGT1, GPR183, GYPC, HELZ2, HERC5, HLA-B, HLA-F, IFI27, IFI44, IFI44L, IFIH1, IFIT1, IFIT2, IFIT3, IFITM1, IRF7, IRF9, ISG15, KLF12, LAP3, LGALS3BP, LGALS9, LMOD1, LY6E, MEX3C, MORC2, MPHOSPH9, MPRIP, MSI2, MX1, NAB1, NACC2, NHSL1, NLRC5, NR1H3, OAS1, OAS2, OAS3, OASL, PARP10, PARP11, PARP12, PARP14, PARP9, PDE7A, PFKFB4, PGS1, PLSCR1, PRDM10, PSMB8, RABGAP1L, RAP1A, RIGI, RNF213, RSAD2, SOCS3, SP100, STAT1, SYK, TAP1, TNFSF10, TNK2, TRAF2, TRIM14, TRIM21, TRIM22, TRIM25, TRIM34, TRIM6-TRIM34, TYMP, UBAC2, USP18, UTRN, VRK2, WDR25, XAF1, ZBTB16, ZCCHC2

Column: 41525_2024_420_MOESM2_ESM.xlsx-U1-RNP-DMPs-Unnamed_2
Genes (64): ADAR, AGRN, ASPH, ATP10A, B2M, BID, BST2, CALHM1, CMPK2, CYSTM1, DDX60, DDX60L, ELF1, EPSTI1, GGT1, GYPC, HELZ2, HERC5, HLA-B, IFI44, IFI44L, IFIH1, IFIT1, IFIT2, IFIT3, IFITM1, IRF7, IRF9, ISG15, KLF12, KLHDC7B, LAP3, LGALS3BP, LGALS9, LMOD1, LY6E, MX1, NLRC5, OAS1, OAS2, OASL, PARP11, PARP12, PARP14, PARP9, PDE7A, PHRF1, PLSCR1, PSMB8, RABGAP1L, RSAD2, SP100, SPG11, SS18, STAT1, TAP1, TNFSF10, TRIM14, TRIM34, TXK, TYMP, USP18, VRK2, ZCCHC2

Column: 41525_2024_420_MOESM2_ESM.xlsx-All_SLE_mQTLs-Unnamed_12
Genes (322): ABCA1, ABR, ACSF3, ADAM22, ADAR, AGRN, AMIGO3, ANKRD11, ANKRD45, APLP2, AQR, ARMC2, ASPH, ATF3, ATG4D, ATP10A, ATP6V0D1, ATP9B, B2M, BBS9, BCL2, BCL2L14, BID, BIN2, BLTP2, BMPR1A, BRWD1, BST2, BTBD7, BTLA, C1orf21, C6orf136, CALHM1, CAST, CBFA2T3, CBLB, CCDC167, CCDC34, CCDC80, CCL16, CDYL, CELF2, CETP, CHST11, CHST12, CHSY1, CIMAP1B, CLEC16A, CLIP4, CMPK2, CNNM1, COPA, COQ8A, CPA1, CSGALNACT1, CUX1, CYRIA, DAGLB, DCAF8, DCTN2, DDX60, DDX60L, DHRS7, DHX58, DIP2C, DLGAP1, DNAJB13, DNASE1L3, DNM3, DPEP2, DPYS, DST, DTHD1, ECE1, EHD1, EIF2AK2, EIF4G1, ELF1, ENOX1, EPC2, EPS15L1, EPSTI1, ESYT1, ETS1, F13A1, FAM53B, FBXO42, FCHSD2, FGF11, FHOD3, FKBP5, FNBP1, FOCAD, FSTL4, GAB2, GALNT2, GCNT2, GGT1, GMDS, GNS, GPD2, GPR183, GPR31, GTPBP1, GYPC, H6PD, HDLBP, HECA, HELZ, HELZ2, HERC5, HERC6, HK2, HLA-A, HLA-B, HLA-C, HLA-DMB, HLA-E, HLA-F, HLX, HMGN1, HOXB4, HPS4, IFI16, IFI27, IFI44, IFIT3, IFIT5, IFITM1, IL16, INPP5D, INSC, INSR, IQCE, IRAK2, IRF7, IRF9, ITGA2, ITGAX, ITIH1, JAK3, KIAA0930, KIAA1549, KLHDC7B, KRR1, KSR1, LAMB1, LAP3, LAPTM4A, LDLRAD4, LGALS3BP, LGALS9, LGR5, LMOD1, LPCAT1, LRMDA, LY6E, MACC1, MAFG, MAPKAPK3, MB21D2, MECOM, MED12L, MEF2C, MEX3C, MICAL2, MLANA, MORC2, MPHOSPH9, MSRB1, MX1, MYO1E, NAB1, NACC2, NAPA, NAV2, NCOA7, NCOR2, NDUFS8, NEK9, NHSL1, NLRC4, NLRC5, NME9, NMI, NR1H3, NRDE2, NRXN3, OAS1, OAS2, OAS3, OASL, OSBPL10, P2RX1, PACSIN2, PARP10, PARP11, PARP12, PARP14, PBRM1, PCNT, PDE7A, PGS1, PIEZO1, PIEZO2, PIM1, PIP5K1C, PJA2, PLEKHN1, PLSCR1, PLXNC1, PNPLA2, PRTN3, PSMB8, PSMB9, PSMD1, QPCT, RAB2A, RAB37, RABGAP1L, RABL6, RADIL, RAP1A, RAPGEF1, RBL1, RBM34, REC8, RHOBTB2, RIGI, RIN2, RNF213, RP1L1, RPRD1B, RSAD2, RTN3, RUBCNL, RUNX1, RUSC2, RYBP, SCARB1, SCARF1, SCN8A, SEMA4B, SEMA6B, SFXN2, SH3GL1, SHFL, SHPRH, SHROOM3, SLC17A9, SLC24A3, SLC45A4, SLFN12L, SLFN13, SLX4, SOCS3, SOX6, SP100, SP110, SP2, SPATS2L, SPI1, SS18, SSBP3, STAT1, STAT6, STIM2, STIMATE-MUSTN1, STX6, SYK, SYNE1, SYNGAP1, TAOK3, TAP1, TAP2, TASP1, TBC1D1, TBC1D16, TBC1D2B, TCF12, TLR6, TM4SF5, TMEM242, TMEM79, TNFSF10, TNK2, TOLLIP, TRAF1, TRAF2, TRIM14, TRIM21, TRIM22, TRIM25, TRIM6-TRIM34, TRIM69, TSHR, TSNARE1, TSPOAP1, TXK, TYMP, UBAC2, UGP2, USP18, USP7, UTRN, VAC14, VRK2, XAF1, XRCC3, YPEL3, ZBTB16, ZBTB20, ZCCHC2, ZDHHC17, ZDHHC8, ZMIZ1, ZNF382, ZNF718, ZNF83, ZNHIT1, ZNRF1, ZNRF2

Column: 41525_2024_420_MOESM2_ESM.xlsx-Mediation_results-Unnamed_2
Genes (16): AMIGO3, C6orf136, CALHM1, HLA-A, HLA-B, HLA-C, HLA-E, HLA-F, IRF7, ITGAX, NAB1, PSMB8, PSMB9, STAT1, TAP1, TAP2

Column: 41525_2024_420_MOESM2_ESM.xlsx-SLE_mQTLs-Unnamed_9
Genes (280): ABCA1, ABR, ACACA, ACTMAP, ADAR, AGRN, ALOX5AP, AMIGO3, ANKRD45, APLP2, AQR, ARID3A, ARMC2, ASPH, ATF3, ATP10A, ATP9B, B2M, BCL2, BCL2L14, BID, BIN2, BLTP2, BMPR1A, BRWD1, BST2, BTBD7, BTLA, C6orf136, CALHM1, CAST, CCDC167, CCDC34, CCDC80, CCL16, CD63, CD8A, CDC42BPB, CDYL, CELF2, CETP, CHST11, CHST12, CHSY1, CIMAP1B, CLCN1, CLEC16A, CLIP4, CNNM1, COPA, COQ8A, CPA1, CSGALNACT1, CUX1, CYRIA, DCAF8, DDX6, DDX60, DDX60L, DHX58, DIP2C, DLGAP1, DNAJB13, DOP1B, DPYS, DST, DTHD1, DTNB, ECE1, EGR3, EHD1, EIF2AK2, ELF1, ELK3, EPC2, EPS15L1, EPSTI1, ETS1, F13A1, FAM13B, FAM53B, FBXO42, FCGR3B, FGR, FHOD3, FKBP5, FNBP1, FOCAD, FSTL4, FUT4, FXYD1, GAB2, GALNT2, GNS, GPC5, GPR183, GPR31, GTF2E2, GTPBP1, GYPC, HECA, HELZ, HELZ2, HERC5, HK2, HLA-A, HLA-B, HLA-C, HLA-DMB, HLA-E, HLA-F, HMGN1, HOXB4, IFI16, IFI27, IFI35, IFI44, IFIT1, IFIT3, IFIT5, IFITM1, IFT74, IL16, IL5RA, INPP5D, INSC, INSR, IRAK2, IRF7, ITGA2, ITGAX, ITIH1, KIAA0930, KLHDC7B, KSR1, LAMB1, LAP3, LDLRAD4, LETM1, LGALS3BP, LMO4, LPCAT1, LY6E, MACC1, MAD1L1, MAFG, MAPKAPK3, MB21D2, MBNL1, MCF2L2, MECOM, MED12L, MEF2C, MEX3C, MICAL2, MLANA, MORC2, MX1, MYO1E, MYO5C, NACC2, NAPA, NAV2, NEK9, NLRC5, NME9, NRDE2, NRXN3, OAS1, OAS3, OASL, P2RX1, PACSIN2, PARP10, PARP11, PARP12, PARP14, PARP9, PCNT, PDE7A, PEAK1, PGS1, PIEZO2, PIK3CD, PIP5K1C, PJA2, PLSCR1, PREX1, PRPF39, PSMB8, PSMB9, PSMD1, QPCT, RAB2A, RAB37, RABGAP1L, RADIL, RAP1A, RAPGEF1, RBM34, REC8, RHOBTB2, RIGI, RIN2, RNF213, RP1L1, RTN3, RUBCNL, RUNX1, RUSC2, RYBP, SCARB1, SCN8A, SEMA4B, SEMA6B, SFXN2, SH3GL1, SHPRH, SLC11A1, SLC17A9, SLC24A3, SLC45A4, SLFN12L, SOCS3, SOX6, SP100, SRGAP3, STAT1, STAT4, STAT6, STIM2, STX6, TAOK3, TAP1, TAP2, TASP1, TBC1D1, TBC1D16, TLR6, TM4SF5, TMEM123, TMEM79, TNFSF10, TNK2, TNN, TOLLIP, TPP1, TRAF1, TRAF2, TRIM14, TRIM21, TRIM22, TRIM25, TRIM6-TRIM34, TRIM69, TSHR, TSNARE1, TXK, TYMP, UBAC2, UBASH3B, UGP2, USP18, USP7, UTRN, VDR, VPS53, VRK2, WDR25, XAF1, XRCC3, YPEL3, ZBTB16, ZBTB20, ZDHHC17, ZMIZ1, ZNF517, ZNF83, ZNHIT1, ZNRF1

Column: 41525_2024_420_MOESM2_ESM.xlsx-infl_mQTLs-Unnamed_9
Genes (245): ABR, ACACA, ACSF3, ADAM22, AGRN, AMIGO3, ARMC2, ARNT, ASPH, ATF3, ATP10A, ATP9B, B4GALT2, BCL2L14, BID, BRWD1, BST2, BTLA, C6orf136, CALHM1, CAST, CCDC167, CCDC34, CCDC80, CCDC9B, CCL16, CDC42BPB, CDYL, CELF2, CHD5, CHST11, CHST12, CHSY1, CIMAP1B, CLEC16A, CLIP4, CMPK2, CPA1, CSGALNACT1, CUX1, CXXC5, CYFIP1, CYRIA, DAGLB, DCAF8, DCTN2, DDX6, DDX60, DDX60L, DENND2B, DHX58, DIP2C, DPYS, DST, ECE1, EIF2AK2, EIF4G1, ELK3, ENOX1, EPSTI1, ESYT1, ETV5, F13A1, FBXO42, FCHSD2, FHOD3, FKBP5, FZR1, GGT1, GNS, GPR183, GPR31, GTPBP1, GTPBP2, HDLBP, HELZ2, HERC5, HERC6, HK2, HLA-A, HLA-B, HLA-C, HLA-DMB, HLA-E, HLA-F, HMGN1, HOXB4, HPS4, HSD17B12, IFFO2, IFI16, IFI44, IFI44L, IFIT1, IFIT3, IFIT5, IFITM1, IL16, IL5RA, INA, INPP5D, INSC, IRAK2, IRF7, IRF9, ITGA5, ITIH1, KIAA0930, KIAA1549, KIF5B, KLHDC7B, LAMB1, LAPTM4A, LDLRAD4, LETM1, LGALS12, LGALS3BP, LMOD1, LPCAT1, LRRC39, LY6E, MAFG, MAML2, MAP4K5, MBNL2, MED12L, MEF2C, MEX3C, MLANA, MORC2, MPRIP, MX1, MYO1E, MYO5C, NAB1, NACC2, NAV2, NCOR2, NHSL1, NRXN3, NYNRIN, OAS1, OAS2, P2RX1, PACSIN2, PARP10, PARP11, PARP12, PARP14, PARP9, PATZ1, PCNT, PDE7A, PI4KB, PIK3CD, PIP5K1C, PLCXD2, PLSCR1, PLXNC1, PRDM10, PRDX5, PREX1, PRPF39, PSMB8, PSMB9, QPCT, RAB2A, RAB37, RABGAP1L, RABL6, RAPGEF1, RASA3, RBL1, RHOBTB2, RIGI, RIN2, RNF213, RSAD2, RUBCNL, RYBP, SCARB1, SCARF1, SEMA6B, SETD1A, SH3GL1, SHC3, SHROOM3, SLC17A9, SLC25A34, SLC38A10, SLC45A4, SLFN12L, SOCS3, SP110, SPATS2L, SRGAP3, STAT1, SYK, SYNE1, SYNGAP1, SYTL1, TAOK3, TAP1, TAP2, TASP1, TCF12, TGFB1, TLR6, TM4SF5, TMEM242, TNK2, TOLLIP, TOP6BL, TRAF2, TRIM14, TRIM21, TRIM22, TRIM25, TRIM34, TRIM6-TRIM34, TRIM69, TRIM8, TSNARE1, TSPOAP1, TXK, TYMP, UBASH3B, USP18, USP7, UTRN, VDR, VPS53, VRK2, WDR25, XAF1, XRCC3, XYLT1, ZBTB16, ZCCHC2, ZDHHC17, ZMIZ1, ZNF517, ZNF718, ZNF83, ZRANB1

Column: 41525_2024_420_MOESM2_ESM.xlsx-IFN_mQTLs-Unnamed_9
Genes (216): ACACA, ACSF3, ADAR, AGRN, APLP2, ARID3A, ARID5B, ARMC2, ASPH, ATP10A, AZU1, BACH2, BCL2L14, BIN2, BLTP2, BRWD1, BST2, BTBD7, BTLA, C1orf21, CAST, CCDC167, CCDC34, CCDC80, CCL16, CDC42BPB, CELF2, CHD5, CHST11, CHST12, CHSY1, CLEC16A, CLU, CMPK2, COPA, COQ8A, CXXC5, CYRIA, DAGLB, DCAF8, DDX6, DENND2B, DHX58, DNM3, DOP1B, DPYS, DST, DTHD1, EHD1, EIF2AK2, EIF4G1, ELF1, EPS15L1, EPSTI1, ETS1, FAM53B, FCGR3B, FNBP1, FUT4, GALNT2, GPD2, GPR176, GPR31, GTPBP2, HDLBP, HELZ2, HERC5, HERC6, HK2, HLA-A, HLA-B, HLA-C, HLA-DMB, HLA-E, HLA-F, HMGN1, HNRNPUL1, HSD17B12, IFFO2, IFI16, IFI27, IFI44, IFIT1, IFIT2, IFIT3, IFIT5, IFITM1, IFT74, INA, INPP5B, INPP5D, INSR, IQCE, IRAK2, IRF7, ITGA2, ITGAE, ITGAX, JTB, KIAA1549, KLHDC7B, KLHL22, KRR1, LAP3, LAPTM4A, LDLRAD4, LGALS3BP, LRBA, LRMDA, LY6E, MACC1, MAFG, MAP4K5, MCF2L2, MED12L, MED29, MEX3C, MGRN1, MICAL2, MSRB1, MX1, NAV2, NCOR2, NKIRAS2, NLRC5, NME9, NMNAT2, NRXN3, NTMT1, OAS1, OAS2, OASL, OSBPL10, P2RX1, PACSIN2, PARP12, PARP14, PARP9, PEAK1, PIM1, PJA2, PLSCR1, PRDM10, PREX1, PSD4, PSMB8, PSMB9, PSMD1, PTPA, QPCT, RAB37, RABGAP1L, RADIL, RFFL, RHOBTB2, RIGI, RIN2, RNF213, RP1L1, RSAD2, RUBCNL, RUNX1, RUSC2, RYBP, SBNO2, SCARF1, SEMA6B, SH3GL1, SHC3, SHPRH, SLAMF8, SLC11A1, SLC17A9, SLC25A34, SLC38A10, SLX4, SOCS3, SP100, SPATS2L, SPI1, SS18, STIM2, SYK, SYNGAP1, SYTL1, TAP1, TASP1, TBC1D1, TBC1D16, TLR6, TM4SF5, TMEM242, TNK2, TNRC6B, TOLLIP, TPP1, TRIM14, TRIM21, TRIM25, TRIM34, TRIM6-TRIM34, TSPOAP1, TYMP, UGP2, USP18, USP7, XAF1, XRCC3, ZBTB16, ZBTB20, ZCCHC2, ZDHHC17, ZMIZ1, ZNF382, ZNF517, ZRANB1

Column: 41525_2024_420_MOESM2_ESM.xlsx-SLEdep_mQTLs-Unnamed_12
Genes (219): ABCA1, ABR, ACACA, ACTMAP, AGRN, ALOX5AP, ANKRD45, APLP2, ARID3A, ASPH, ATP10A, ATP9B, B2M, BCL2, BCL2L14, BLTP2, BMPR1A, BRWD1, BST2, BTBD7, BTLA, C6orf136, CALHM1, CAST, CCDC167, CCDC34, CCL16, CD63, CD8A, CDC42BPB, CDYL, CELF2, CETP, CHST11, CHSY1, CIMAP1B, CLCN1, CLEC16A, CLIP4, CNNM1, COPA, COQ8A, CPA1, CYRIA, DCAF8, DDX6, DDX60, DDX60L, DHX58, DLGAP1, DOP1B, DPYS, DTNB, EGR3, EIF2AK2, ELK3, EPC2, EPS15L1, EPSTI1, F13A1, FAM13B, FAM53B, FCGR3B, FGR, FHOD3, FNBP1, FOCAD, FSTL4, FUT4, FXYD1, GAB2, GALNT2, GNS, GPC5, GPR183, GPR31, GTF2E2, HELZ, HELZ2, HERC5, HLA-A, HLA-B, HLA-C, HLA-E, HLA-F, HMGN1, IFI16, IFI27, IFI35, IFIT1, IFIT3, IFIT5, IFITM1, IFT74, IL16, IL5RA, INPP5D, INSR, IRAK2, IRF7, ITIH1, KLHDC7B, LAP3, LDLRAD4, LETM1, LGALS3BP, LMO4, LPCAT1, LY6E, MACC1, MAD1L1, MAFG, MAPKAPK3, MB21D2, MBNL1, MCF2L2, MECOM, MED12L, MEX3C, MICAL2, MLANA, MORC2, MX1, MYO1E, MYO5C, NACC2, NAPA, NAV2, NEK9, NLRC5, NME9, NRDE2, OAS1, P2RX1, PACSIN2, PARP11, PARP12, PARP14, PARP9, PCNT, PDE7A, PEAK1, PGS1, PIEZO2, PIK3CD, PJA2, PLSCR1, PRPF39, PSMB8, PSMB9, QPCT, RAB2A, RABGAP1L, RADIL, RAPGEF1, REC8, RHOBTB2, RNF213, RP1L1, RTN3, RUBCNL, RUNX1, RYBP, SCARB1, SEMA4B, SEMA6B, SLC11A1, SLC17A9, SLC24A3, SLC45A4, SLFN12L, SOCS3, SP100, STAT1, STAT4, STAT6, STX6, TAOK3, TAP1, TAP2, TASP1, TBC1D1, TBC1D16, TLR6, TM4SF5, TMEM123, TNFSF10, TNK2, TNN, TPP1, TRAF1, TRAF2, TRIM14, TRIM21, TRIM22, TRIM25, TRIM6-TRIM34, TRIM69, TSHR, TSNARE1, TXK, TYMP, UBAC2, UBASH3B, UGP2, USP7, UTRN, VDR, VPS53, WDR25, XAF1, XRCC3, ZBTB16, ZBTB20, ZMIZ1, ZNF517, ZNF83, ZNHIT1, ZNRF1

Column: 41525_2024_420_MOESM2_ESM.xlsx-infl-dep_mQTLs-Unnamed_14
Genes (173): ABR, ADAM22, AGRN, ASPH, ATP10A, ATP9B, BCL2L14, BRWD1, BST2, C6orf136, CALHM1, CCDC167, CDC42BPB, CDYL, CELF2, CHD5, CHST11, CHSY1, CIMAP1B, CLIP4, CMPK2, CPA1, CSGALNACT1, CXXC5, CYFIP1, CYRIA, DCAF8, DDX6, DDX60, DDX60L, DHX58, DPYS, DST, EIF4G1, ENOX1, ESYT1, ETV5, FBXO42, FKBP5, GGT1, GNS, GPR183, GPR31, GTPBP1, GTPBP2, HDLBP, HERC6, HK2, HLA-A, HLA-B, HLA-C, HLA-E, HLA-F, HMGN1, HOXB4, IFFO2, IFI44L, IFIT1, IFIT3, IFIT5, IFITM1, IL16, INA, INSC, IRAK2, IRF7, IRF9, ITGA5, ITIH1, KIAA1549, KIF5B, KLHDC7B, LAMB1, LAPTM4A, LDLRAD4, LGALS12, LGALS3BP, LPCAT1, LY6E, MAFG, MBNL2, MED12L, MEX3C, MLANA, MPRIP, MX1, MYO1E, MYO5C, NAB1, NACC2, NAV2, NCOR2, NHSL1, OAS1, OAS2, P2RX1, PACSIN2, PARP10, PARP11, PARP12, PARP14, PARP9, PATZ1, PCNT, PDE7A, PI4KB, PIP5K1C, PLXNC1, PRDM10, PRDX5, PREX1, PRPF39, PSMB8, QPCT, RAB2A, RAB37, RABGAP1L, RAPGEF1, RASA3, RBL1, RIGI, RNF213, RSAD2, RUBCNL, SCARB1, SCARF1, SEMA6B, SETD1A, SH3GL1, SHC3, SHROOM3, SLC17A9, SLC25A34, SLC38A10, SLC45A4, SPATS2L, SRGAP3, STAT1, SYK, SYNGAP1, SYTL1, TAOK3, TAP1, TAP2, TASP1, TGFB1, TLR6, TM4SF5, TNK2, TOP6BL, TRIM14, TRIM21, TRIM22, TRIM34, TRIM6-TRIM34, TRIM69, TRIM8, TXK, UBASH3B, USP18, USP7, UTRN, VDR, VPS53, VRK2, XAF1, XRCC3, XYLT1, ZBTB16, ZDHHC17, ZMIZ1, ZNF83, ZRANB1

Column: 41525_2024_420_MOESM2_ESM.xlsx-IFNdep_mQTLs-Unnamed_14
Genes (183): ACACA, ACSF3, ADAR, AGRN, ARID3A, ARID5B, ARMC2, ATP10A, AZU1, BACH2, BIN2, BLTP2, BST2, BTBD7, BTLA, C1orf21, CCDC167, CCDC34, CCDC80, CDC42BPB, CELF2, CHD5, CHST11, CHST12, CHSY1, CLEC16A, CLU, CMPK2, COPA, CXXC5, DCAF8, DDX6, DENND2B, DHX58, DNM3, DPYS, EHD1, EIF2AK2, EIF4G1, ELF1, EPS15L1, EPSTI1, ETS1, FAM53B, FNBP1, FUT4, GALNT2, GPR176, GPR31, GTPBP2, HDLBP, HELZ2, HERC5, HERC6, HLA-A, HLA-B, HLA-C, HLA-E, HLA-F, HMGN1, HNRNPUL1, HSD17B12, IFFO2, IFI16, IFI27, IFIT1, IFIT2, IFIT3, IFIT5, IFITM1, INA, INPP5B, INPP5D, INSR, IQCE, IRAK2, IRF7, ITGA2, ITGAE, JTB, KIAA1549, KLHDC7B, KLHL22, LAP3, LAPTM4A, LDLRAD4, LGALS3BP, LRBA, LRMDA, LY6E, MACC1, MAFG, MAP4K5, MCF2L2, MED12L, MED29, MEX3C, MGRN1, MICAL2, MSRB1, MX1, NAV2, NCOR2, NKIRAS2, NLRC5, NME9, NMNAT2, NRXN3, NTMT1, OAS2, OASL, OSBPL10, P2RX1, PACSIN2, PARP12, PARP14, PARP9, PEAK1, PIM1, PLSCR1, PRDM10, PREX1, PSD4, PSMB8, PSMB9, PSMD1, PTPA, QPCT, RABGAP1L, RADIL, RFFL, RHOBTB2, RIGI, RIN2, RNF213, RP1L1, RSAD2, RUBCNL, RUNX1, RUSC2, SBNO2, SCARF1, SEMA6B, SH3GL1, SHC3, SHPRH, SLC11A1, SLC17A9, SLC25A34, SLC38A10, SOCS3, SP100, SPATS2L, SS18, SYK, SYNGAP1, SYTL1, TAP1, TASP1, TBC1D1, TBC1D16, TLR6, TMEM242, TNK2, TNRC6B, TOLLIP, TPP1, TRIM14, TRIM21, TRIM25, TRIM34, TRIM6-TRIM34, TSPOAP1, UGP2, USP18, USP7, XAF1, XRCC3, ZBTB20, ZCCHC2, ZMIZ1, ZNF382, ZRANB1

Column: 41525_2024_420_MOESM2_ESM.xlsx-Op_mQTLs-Unnamed_10
Genes (28): BMPR1A, CDYL, CSGALNACT1, DENND2B, EIF2AK2, ELF1, EPSTI1, GTPBP2, HLA-B, HLA-C, HLA-E, HLA-F, LY6E, MAFG, MAML2, MX1, NAPA, P2RX1, PACSIN2, PARP11, PEAK1, SH3GL1, SHFL, TNK2, TRIM22, VDR, VPS53, XAF1

Column: 41525_2024_420_MOESM2_ESM.xlsx-op_infl_IFN_mQTLs-Unnamed_10
Genes (25): CAST, DDX60, DST, DTHD1, GPR31, HLA-B, IFI44, IFI44L, IFIT2, IFIT5, ITGAE, KRR1, MPRIP, OSBPL10, PARP14, PI4KB, PLSCR1, QPCT, RHOBTB2, RYBP, SCARF1, SLX4, SPATS2L, UTRN, XAF1

Column: 41525_2024_420_MOESM2_ESM.xlsx-Tfact-met-TF-methylation
Genes (119): AR, ATF1, ATF2, ATF4, ATF6, BACH1, BMAL1, CDX2, CEBPA, CEBPB, CEBPD, CREB1, CTCF, E2F1, E2F2, E2F3, E2F4, EGR1, ELK1, EPAS1, ERG, ESR1, ESR2, ETS1, ETS2, ETV4, FLI1, FOS, FOSL1, FOSL2, FOXA1, FOXA2, FOXL2, FOXM1, FOXO1, FOXO3, FOXO4, FOXP1, GATA1, GATA2, GATA3, GLI2, HIF1A, HNF1A, HNF4A, HSF1, IRF1, IRF9, JUN, JUND, KLF4, KMT2A, LEF1, MITF, MYB, MYC, MYCN, NFATC2, NFE2L2, NFIC, NFKB1, NFKB2, NFYA, NR2F2, NR3C1, NR5A1, PAX6, PAX8, PGR, POU2F1, POU2F2, PPARA, PPARG, PRDM14, RARA, REL, RELA, RELB, REST, RFX5, RUNX1, RUNX3, RXRA, SMAD3, SMAD4, SOX10, SOX2, SOX9, SP1, SP3, SPI1, SREBF1, SREBF2, SRF, STAT1, STAT2, STAT3, STAT4, STAT5A, STAT5B, STAT6, TAL1, TCF3, TCF7L2, TF, TFAP2A, TFAP2C, TFDP1, TP53, TP63, TWIST1, USF1, USF2, VDR, WT1, YY1, ZBTB33, ZEB1, ZNF263

Column: 41525_2024_420_MOESM2_ESM.xlsx-SLEdep_TF-met-Unnamed_1
Genes (12): E2F2, E2F3, FOXM1, GLI2, IRF1, IRF9, RUNX3, STAT1, STAT2, STAT3, TF, TFDP1

Column: 41525_2024_420_MOESM2_ESM.xlsx-SLEdep_TF-met-Unnamed_18
Genes (52): ADAR, ATP10A, B2M, BACH2, BST2, CYSTM1, DDX60, DDX60L, DENND2B, EPSTI1, FCGR3B, HELZ2, HERC5, HLA-B, HLX, IFI27, IFI44, IFI44L, IFIH1, IFIT3, IFITM1, IRF7, IRF9, ISG15, LGALS12, LY6E, MX1, NLRC5, OAS2, OAS3, OASL, PARP11, PARP14, PDE7A, PLSCR1, PSMB8, RABGAP1L, RNF213, RSAD2, SP100, SP110, SS18, SYNGAP1, TAP1, TBC1D22A, TNK2, TRIM22, TRIM25, TRIM34, TRIM6-TRIM34, XAF1, ZCCHC2

Column: 41525_2024_420_MOESM2_ESM.xlsx-Group_dep_TF-met-Unnamed_1
Genes (9): FOXO3, IRF9, KLF4, NFIC, NR2F2, PGR, TF, WT1, ZEB1

Column: 41525_2024_420_MOESM2_ESM.xlsx-Group_dep_TF-met-Unnamed_18
Genes (11): CELF2, HECA, IFI44L, LETM1, LGALS9, PSMB8, RSAD2, RUNX1, SPATS2L, TM4SF5, TMEM123

Column: 41525_2024_420_MOESM2_ESM.xlsx-Cyt-SLE-Unnamed_9
Genes (44): ADAR, ARID5B, ATP10A, B2M, BST2, CD8A, CMPK2, DDX60, EPSTI1, ESYT1, GAB2, HK2, IFI44, IFI44L, IFIH1, IFIT3, IFITM1, IRF7, IRF9, KLF12, KLHDC7B, LGALS3BP, MX1, NEK9, NLRC5, OAS2, OAS3, PARP11, PARP14, PARP9, PDE7A, PEAK1, PFKFB4, PSMB8, SP100, SPATS2L, STAT1, STAT6, TAP1, TNK2, TRIM22, TRIM34, VRK2, YPEL3

Column: 41525_2024_420_MOESM2_ESM.xlsx-Gene_scores-CpGs_SLE_methylation_gene_score
Genes (502): ABCA1, ABR, ACACA, ACBD3, ACSF3, ACTMAP, ADAM22, ADAMTS4, ADAR, AGRN, AGRP, ALOX5AP, AMIGO3, ANKRD11, ANKRD45, APLP2, AQR, ARHGAP9, ARID3A, ARID5B, ARMC2, ARNT, ASPH, ATF3, ATG4D, ATP10A, ATP2B1, ATP6V0D1, ATP9B, AZU1, B2M, B3GNT5, B4GALT2, BAAT, BACH2, BBS9, BCAR3, BCL2, BCL2L14, BCL7A, BCLAF1, BID, BIN2, BLTP2, BMPR1A, BRWD1, BST2, BTBD7, BTLA, C1orf21, C6orf136, CALHM1, CAST, CBFA2T3, CBLB, CCDC167, CCDC34, CCDC80, CCDC9B, CCL16, CD63, CD8A, CDC42BPB, CDC73, CDYL, CELF2, CETP, CHD5, CHKB, CHST11, CHST12, CHSY1, CIMAP1B, CIRBP, CISH, CLCN1, CLEC16A, CLIP4, CLU, CMPK2, CNNM1, COPA, COQ8A, CPA1, CREB3L4, CSGALNACT1, CTNNBL1, CUX1, CWF19L1, CXXC5, CYFIP1, CYRIA, CYSTM1, DAGLB, DCAF8, DCTN2, DDX6, DDX60, DDX60L, DENND2B, DHRS7, DHX58, DIP2C, DLGAP1, DNAJB13, DNASE1L3, DNM3, DOP1B, DPEP2, DPYS, DST, DTHD1, DTNB, DTX3L, ECE1, ECI1, EGR3, EHD1, EIF2AK2, EIF4G1, ELF1, ELK3, ELMO1, ENOX1, EPC2, EPS15L1, EPSTI1, ESYT1, ETS1, ETV5, F13A1, FAM13B, FAM53B, FBXO42, FCGR3B, FCHSD2, FEM1B, FGF11, FGR, FHOD3, FKBP5, FKBP9, FNBP1, FOCAD, FSTL4, FUT4, FXYD1, FZR1, GAB2, GALNT2, GCNT2, GGT1, GMDS, GNS, GPC5, GPD2, GPR176, GPR183, GPR31, GRB10, GRK2, GTF2E2, GTPBP1, GTPBP2, GYPC, H2BC13, H3C10, H6PD, HDLBP, HECA, HELZ, HELZ2, HERC5, HERC6, HK2, HLA-A, HLA-B, HLA-C, HLA-DMB, HLA-E, HLA-F, HLX, HMGN1, HNRNPUL1, HOXB4, HPS4, HSD17B12, HSD17B6, HTR2B, IFFO2, IFI16, IFI27, IFI35, IFI44, IFI44L, IFIH1, IFIT1, IFIT2, IFIT3, IFIT5, IFITM1, IFT74, IGF2BP2, IL16, IL5RA, INA, INPP5B, INPP5D, INSC, INSR, IQCE, IRAK2, IRF7, IRF9, ISG15, ITGA2, ITGA5, ITGAE, ITGAX, ITIH1, JAK3, JTB, KAT8, KAZALD1, KIAA0930, KIAA1549, KIF5B, KLF12, KLHDC7B, KLHL22, KMT2A, KRR1, KSR1, LAMB1, LAP3, LAPTM4A, LDLRAD4, LETM1, LGALS12, LGALS3BP, LGALS9, LGR5, LMO4, LMOD1, LPCAT1, LRBA, LRMDA, LRRC39, LY6E, MACC1, MAD1L1, MAEA, MAFG, MAML2, MANBA, MAP4K5, MAPKAPK3, MB21D2, MBNL1, MBNL2, MCF2L2, MECOM, MED12L, MED29, MEF2C, MEF2D, MEX3C, MGRN1, MICAL2, MLANA, MORC2, MOSMO, MPHOSPH9, MPRIP, MSI2, MSRB1, MVB12A, MVB12B, MX1, MYO1E, MYO5C, NAB1, NACC2, NAPA, NAV2, NCOA7, NCOR2, NDUFS8, NEK9, NHSL1, NKIRAS2, NLRC4, NLRC5, NME9, NMI, NMNAT2, NR1H3, NRDE2, NRXN3, NTMT1, NYNRIN, OAS1, OAS2, OAS3, OASL, OSBPL10, P2RX1, P2RY14, PACSIN2, PARP10, PARP11, PARP12, PARP14, PARP9, PATZ1, PBRM1, PCED1B, PCNT, PDE7A, PEAK1, PFKFB4, PGS1, PHRF1, PI4KB, PIEZO1, PIEZO2, PIK3CD, PIM1, PIP5K1C, PJA2, PLA2G4E, PLAAT2, PLCXD2, PLEKHN1, PLOD3, PLSCR1, PLXNC1, PNPLA2, POLR2E, POLR3GL, PRDM10, PRDX5, PREX1, PRPF39, PRRT2, PRTN3, PSD4, PSMB8, PSMB9, PSMD1, PTPA, QPCT, QTMAN, RAB2A, RAB37, RABGAP1L, RABL6, RADIL, RAP1A, RAPGEF1, RARA, RASA3, RBL1, RBM34, REC8, RFFL, RHOBTB2, RIGI, RIN2, RNF121, RNF123, RNF2, RNF213, RP1L1, RPRD1B, RSAD2, RTN3, RUBCNL, RUNX1, RUSC2, RYBP, SBNO2, SCARB1, SCARF1, SCN8A, SCO2, SEMA4B, SEMA6B, SETD1A, SFXN2, SH3GL1, SHC3, SHFL, SHPRH, SHROOM3, SLAMF8, SLC11A1, SLC17A9, SLC24A3, SLC25A34, SLC38A10, SLC40A1, SLC45A4, SLFN12L, SLFN13, SLX4, SOCS3, SOX6, SP100, SP110, SP2, SPATS2L, SPG11, SPI1, SRGAP3, SRRD, SS18, SSBP3, STAT1, STAT4, STAT6, STIM2, STIMATE, STIMATE-MUSTN1, STX6, SYK, SYNE1, SYNGAP1, SYTL1, TAOK3, TAP1, TAP2, TASP1, TBC1D1, TBC1D16, TBC1D22A, TBC1D2B, TCF12, TGFB1, TLR6, TM4SF5, TMEM123, TMEM242, TMEM79, TMEM91, TNFSF10, TNK2, TNN, TNRC6B, TOLLIP, TOP6BL, TPP1, TRAF1, TRAF2, TRAK1, TRIM14, TRIM21, TRIM22, TRIM25, TRIM34, TRIM6-TRIM34, TRIM69, TRIM71, TRIM8, TRPM2, TSHR, TSNARE1, TSPOAP1, TXK, TYMP, UBAC2, UBASH3B, UGP2, USP18, USP32, USP7, UTRN, VAC14, VDR, VPS53, VRK2, WDFY1, WDR25, XAF1, XRCC3, XYLT1, YPEL3, ZBTB16, ZBTB20, ZCCHC2, ZDHHC17, ZDHHC8, ZMIZ1, ZNF382, ZNF517, ZNF529, ZNF718, ZNF83, ZNHIT1, ZNRF1, ZNRF2, ZRANB1
